Source: Rummagene, which extracts columns of genes from supplementary tables. Genes are given as human symbols even where the study used another organism, and not in the table's order.

Genes (7): HAVCR2, TIGIT, LAG3, IDO1, ICOS, CD274, BTLA
Column: lqab016.nxml--Immune_checkpoint
Caption: were identified from the literature for analysis using ACE and are described in Table **1**  Table displays the gene name and description for each immune checkpoint biomarker analyzed by ACEPDL1PDCDC1CTLALAG3TIM3TIGITICOSIDO1BTLA

Paper: PMC8057496
